Paper: PMC5650418
Gene lists read by software from the paper's tables and supplementary files (Rummagene). Names were converted to human gene symbols, whatever the organism studied; row order is not kept.

Column: oncotarget-08-75264-s003.xls-multiple_variants_by_pmedian-refGene_gene_sysmbol
Caption: in 2,033 single-variant genes and 1,054 multiple-variant genes(Figure 3B). Candidate SNVs are shown in **Supplementary Table 3**
Genes (1042): PLXNB1 RYK TYW1B ITIH1 ITGB3 DOP1B NHSL1 COL4A3 SLC6A19 TBCC OAZ3 ZMYND8 SLC27A3 SULT1A2 CEP112 EP300 PM20D2 TBCD MICAL1 KIF17 DNASE2B PANX1 TMEM63A BAHCC1 CCDC66 CHD6 LIMS2 TMEM247 SLC18A1 FER1L6 CYP26B1 ERBB4 MASP2 HGSNAT ACADVL MYO1F COL4A5 ZYG11A TTF2 DDX24 PRSS55 NPHP1 CIMIP6 HOGA1 RNF40 ACVR1B TEKT3 AFM ATP9B CCT5 GCFC2 CCDC13 FILIP1 ZGRF1 ASB10 GRIP2 HOXA9 THAP7 ATP8A2 UPK3A FOLR3 VPS35 RP1L1 C7 SAXO1 HTR3A PLEKHG2 MED13L WFS1 MYH11 HTRA4 ADGRA3 CCDC88C CCDC138 PSG7 LRRIQ3 ATP2B4 ALKBH8 OR10W1 CNGB3 TYW5 GEMIN5 PLCB1 SLC7A10 ACAN BMP2 FBP2 CLCA4 MYBBP1A NDST2 PEX1 RCL1 TMCO6 DCAF15 ECE1 ZC3H4 AP1G2 KAT6B AHNAK2 VPS13D TRPM2 ATP6V0A2 SCUBE1 IRAK1BP1 YTHDF3 SEC23B COL27A1 ZNF785 LMCD1 WDPCP TMPRSS9 MSH6 C2CD2L PDCD11 LAMB3 SYNJ2 RPL19 XPNPEP1 CASZ1 MYH13 THAP12 VPS16 GFOD2 EI24 FBLN7 HUS1 ABCA13 PMM2 APPL2 MYOCD GPSM2 SLC44A5 COL17A1 TAS2R10 CLCNKB GOLGA6L6 MTMR3 ARHGEF3 TFAP4 ANK3 UTP20 FHOD1 MYO16 SLC2A2 CABIN1 NNT ATP6V0A4 ARL14 HECTD3 KRT35 DDRGK1 TSLIG3C ELAPOR1 DNAH6 KIF21A POGLUT3 GALNT12 POLE ARSH NRDE2 APOL4 MYT1L FAT3 SLC12A7 CNTN2 TIAM2 PNLIPRP2 NCOR1 AKR1B10 INSR KIDINS220 DRC4 HHIPL2 ARHGAP21 PSMB11 INPP5J ANKDD1A FANCI AARS2 KMT2C SLC39A4 SMTNL2 LRTM3 RIPK4 MAML3 SSRP1 TEKT4 VILL CASKIN2 TENM1 PKHD1L1 KANK1 AGBL1 PTPRM MFSD11 MYORG ABCC4 TAAR5 INTU LRP1 TTYH2 GK2 PAK4 OR1M1 GTF3C5 FN1 ROS1 HEPHL1 SPART IL10 SLA DHX58 SYNE1 MED12 TAS1R3 SMG1 PDE8B MYOM1 CHMP4A AKR1B15 EHBP1L1 PPP1R14C MYH4 ZNF335 ATP7A VCL USO1 VAV2 EPPK1 LIPE TSNAXIP1 ITGB8 RPS6KC1 LRPPRC HBP1 PCSK6 TGM3 ATG4B TTC12 SLC5A4 DNM2 ITGA11 DPH7 FOXP4 SLC5A7 PLCB2 COCH CERCAM SERINC5 P3H1 TENM3 DOT1L AGRN SCN5A ALDH5A1 RYR3 CEP41 DQX1 CEP76 PCMTD1 SIDT1 NEDD9 WNK4 PDZD7 AKR1C3 SAFB PCNX2 CHRNB1 LRIG1 MSH2 NIT1 LONP1 RYR1 TUBGCP2 RASSF6 CFAP43 ATP6V1G3 SPTBN5 VPS35L TMOD4 COG1 AKAP11 COL6A2 TRIO GK5 NR4A3 ZSWIM5 SARDH SLC25A10 ESYT3 PLEKHA4 UBA7 MINAR1 OR11H12 PKHD1 C11orf42 TSC2 PHLDB1 RPAP1 LTBP1 GPR84 PROM2 TBC1D8 FBXL13 SHANK2 BBS9 CLN6 NTHL1 ARHGEF18 NOMO1 RLF TMEM254 SCN9A ATP10B WDR76 TYR TMEM132D GJB2 OR13C8 DIP2B EVI5 CGNL1 CAMSAP1 UBXN8 CYLD PTPRS TBC1D4 HSD17B6 HARS1 TBC1D2 NOC2L DPP9 SCN7A ARVCF PCK2 EHD3 ARFGEF3 ANGPTL1 FARP1 PFKL TMBIM4 SLC13A2 ELF1 TSHZ3 PPP2R2B SCFD2 SELENBP1 TLR10 LARGE2 CLCNKA LIMA1 PCDHB7 FANCC PHLPP2 ABCA12 SELENOP FOXRED2 PI15 TDRD3 OCM2 NINL DNAH12 OR2S2 ZFAND2A NAT10 DNAH8 METTL21A PRDM2 RAPGEF5 PRAMEF2 CYP8B1 ZNF175 GAS6 ATP2B2 SLC4A10 SLC7A2 CUL9 LOXHD1 KCNC4 NBPF9 OXCT1 EGFL6 ACTL8 CATSPERT ROBO2 NLN LRP5 ARHGAP39 MEGF11 POLDIP2 HS3ST6 LRP4 ZSWIM4 SGCA CYP4F8 LIMK2 MFSD2A KRT6A SLC26A2 CYP2A7 CAPN2 SLC38A6 XAB2 DPP4 CECR2 ADGRL2 DNM1L SRRM5 OR52E6 CNBD2 MYO18A DYSF MME SYNJ1 ADCK2 JAK3 PARS2 ESR1 POLL DDX21 PCNT CNGA3 SERPINA10 NRP1 KIAA1143 MYOT DNAH17 MAP3K19 ENO3 OR1L4 GSTM3 SFXN2 AGMO CHD5 SETX ABTB1 TLX3 RYR2 KIF2B DIDO1 DHRS7 LCMT2 SHC2 ZNF669 RPUSD1 GPSM1 KRT73 ATAD3B IDS KRT15 PTPRB PAM BRINP3 FNBP1 FARP2 WDR72 AMOTL1 MYH14 MLH3 TNRC18 ST8SIA5 WDR90 MAP3K14 TREH JUP MMEL1 PCDH7 OTULINL EXOC8 ACACB CHST12 FREM2 INPP5D LGALS12 EPB41L4A CYP21A2 CDC42BPA STOML1 PIEZO1 ELAC2 NOM1 ANLN HSPA5 HAP1 LMF1 STK11IP RIPOR3 ACAD11 PRRC2B CCDC62 SEMA5A KCNH6 TSR1 BTN2A1 PRPSAP1 CAPN8 SH2D3C OR4K5 SI PLCD4 THBS1 TIE1 TRAK1 KIAA0825 MYH7B GCKR TDRD9 SLC43A2 STK36 ABCC11 DNAH9 MAP2 EP400 NEB ATP7B LRRC3 UNC13B DDX51 B4GALNT3 SLC25A2 MGAT4A ATAD3A MYO3B NDOR1 DOCK1 PCM1 ATP6V1E2 GABRR1 SIRT4 DHRS1 PAPPA LMAN1 KDM3A MLC1 GRM8 PLEKHM2 FCN3 SLC7A14 PCSK4 MYH6 LTK UFL1 GPRC5A FUT2 RGS22 MLKL ZC3H12A AKR1C1 CCBE1 COL24A1 PES1 NRIP3 ABCA4 ADAMTS2 TNXB ZNF544 BTD DDOST LPA TNNI1 SACK1D MIIP FOXN4 DNM1 RALGAPA1 DNAH2 NPC1 CTBP2 HYAL4 LDHAL6A TMCO4 GDF9 RGMA LRBA OR52I1 LMF2 CIMAP2 TENM4 SEMA4F SLC25A44 IGHMBP2 IQGAP1 TRPV3 KIF21B KCP NARF TTN ACACA SDHA TCF12 KCNG4 KLHDC4 CES5A GALC PTS FABP12 LRP2 FRMD4B MYO7A NOTCH1 TTC14 PIK3C2B LGI3 PCK1 OR4N2 CBLB PDE4DIP ENTPD3 C1QTNF9 ASPM MTMR8 TLE1 FHDC1 SPON1 PIK3R6 HMCN1 SCIN UGT2B15 TLR3 ANKS6 CD177 SMG6 SPTA1 LIFR CDC25B XDH IGSF3 ADAM21 CHRNA3 SAMD3 MLH1 CYP7A1 OR4M1 SLC35D3 CARS1 PARP1 NUP153 ASTN1 CDH10 CYP4F3 GEMIN4 MEAK7 MUC5B MROH8 COL5A1 PUM3 KEL ARNT COPB2 AGL FAN1 SERPINB12 MYO3A PLCG1 SLC26A6 DLEC1 CD109 GRIA1 MTHFR PHKA1 FLII TEKT5 ANXA7 SLIT3 EPHB6 FAT1 DHX37 ITGB4 DHX34 TEPSIN SLC36A4 KLHL8 YBX3 RABEP2 USP4 LRRC49 NLRP12 CDHR1 TRAT1 TH PRKN ATP1A4 FANCA H6PD C1R JCAD DCC TRIP11 PRB1 DMXL1 NECAB2 SERPINA6 KMT2D TNR HLCS CDK11A FGD2 MCM3 ANKZF1 SLC34A2 HEATR6 SEC16B ANKRD35 SEZ6L PRIM2 TSSK2 ACCSL AK2 FRMPD1 PKP4 SDK2 CELSR1 GABRP PCDHA11 PRSS1 WDR11 PRRC2C FAM131C FLNB VAV3 ADGRV1 CDC42BPG TPSD1 COLEC12 EYA2 SLC38A10 ADAMTSL1 FLNC PDE5A ABCC12 MAN2C1 ACADSB RAD54B KDM4C LIMCH1 TMEM67 PATJ GALE TRPV1 ACTR5 IGFN1 CAVIN2 GPR17 KLHL22 NIM1K KDR PDE6A LAMB1 ADAMTSL4 RTTN H1-3 MRC2 KRT79 LNPEP HMGCLL1 ESRRA ARMC8 ATRNL1 OBSL1 ITSN1 ITGB2 PAX7 DCT KLB CPVL OCA2 GANAB ZNF268 PCCA PRRC2A CFTR PCDHB10 KRI1 RPGRIP1L IFNK TLDC2 ACSS3 SEC16A SLC12A3 TNS1 RGPD4 OGDHL LAMA5 MYO15A ANO2 NOX3 BRD10 DNAJB12 MYO6 DYNC2I2 PTPRC MSH3 MTMR4 EEFSEC FCRL3 RNF151 TMF1 RASGRP2 CAT PRTG MPND TSC1 LAMA2 VPS13C OR4N4 POLR1E NCOA4 DNAH10 PLXNA2 CCNF KRT77 EPX REM1 ORC6 SGSM2 SLC13A1 NMUR1 UTRN MOCS1 RASSF1 PRSS38 HSPA6 ATMIN KCNRG ADAMTS18 MST1R NUDT12 EVPL USH2A AGTRAP ZNF595 MROH5 MFSD6 FGB KRABD3 THSD7A SPAG4 ODAD4 E2F7 MANEAL SLC12A8 OTOP1 NEFM BSN SETD5 SGCG LINGO4 MAN2B2 TRPM8 RBM28 ODAD2 PPL PDPR TRPM3 GAPVD1 SERPINB11 CEP170 KRT75 SLC26A3 RTN4 RAPGEF6 ITGB5 EPB41 ITPRID2 KIF3C IL36RN FCGR2C ACSBG2 IFIH1 WNK1 REXO1 GJA5 NXPE2 IARS1 SAMD11 UGT2B10 SLC22A1 FAM50A PC CASP10 CC2D1B HGFAC STK31 SLC12A2 TBX6 EPS8L1 TBX20 KCNH4 ESRP2 ATP2C2 SEMA3G SETD1B CSNK1A1L NBPF1 PIK3R4 COQ6 VPS41 TIMM50 CORO1A TRIM2 NEDD4 CACNA1D RPL3L C3 RHPN1 GPI PSPH CACNA1H NOL10 CFAP69 OLFM4 DIAPH1 DLST MKRN2 DENND5A EPG5 SLC6A11 NPHS1 N4BP2 MYCBP2 OTOGL PLEKHG3 ABHD18 ITGA9 SEMA5B SBF1 RASA3 KAT2B PRSS3 TANGO6 IGSF10 ZNF502 SNAI3 NLRP14 CACNA1B MYO5B CAPN15 SCN10A GLI2 GRIK3 PRTFDC1 ATP11A EFHC2 SELENOS CD1D VWA8 CFAP61 IL16 CAD CRTAC1 PCDH11X SYN3 ATG2A MBD5 PARP4 PML COL9A2 ATP8A1 PRODH AHNAK KRTAP2-3 RRP7A ATP13A2 MST1 ADGRF3 DAPK2 PDIA6 GASK1B PLLP SYN2 IFT81 AGTR2 ATP8B2 GC NPRL3 DNAJC10 TTC28 ASH1L TGM5 PXDNL SLC4A5 HAUS6 RPH3A MYL6B PLOD1 HAVCR2 TULP3 PRDM8 IRAK2 NFASC MTHFD2L FASTKD4 LRCH3 ST7L ATP13A5 COL6A6 PRRG2 PRUNE2 NSD1 MEGF10 ASAP1 SMPD3 CDH11 SLC12A1 MX1 MYO18B CTTNBP2 NSMCE2 MTFP1 AGPAT2 KIF9 PXDN EXOC7 RGN RRH FAABTP MAMDC4 WNT11 ZNF670 MYOC PCDHB9 RNF148 GSG1 PKLR TDRD6 RET PIBF1 ZNF19 PRSS2 ALDH1B1 KIAA1549L STXBP4 URB1 CACNA1S KRT9 BBS7 UGT2A3 DDX3X FH GTSE1 GTPBP3 FLRT1

Column: oncotarget-08-75264-s003.xls-single_variant-refGene_gene_sysmbol; oncotarget-08-75264-s003.xls-single_variant-refGene_gene_sysmbol_1
Caption: in 2,033 single-variant genes and 1,054 multiple-variant genes(Figure 3B). Candidate SNVs are shown in **Supplementary Table 3**
Genes (2005): YPEL3 VSIR CSNK2A1 OTC STEAP1B SOX14 MBOAT4 RGPD3 NGLY1 TMEM177 ZMYND15 COLEC10 SLC25A21 CLIP4 CLMN DNALI1 VAX2 OLFM2 PPIL1 DENND4B GHSR C3orf70 DCPS TTC23L IFT27 PRSS21 APOE KY ZNF662 RBM14 ANK1 RS1 TSPAN10 ARHGAP32 RDM1 CSKMT DDX53 PEX12 ANKRD1 SH2D4B ARID5A OR11G2 LEKR1 TECRL SERPINI2 BRD9 ZNF37A PIGS MAST3 PRSS48 HR SLC4A2 SYNE2 C8orf82 WNT10B TMEM143 FOXL2 C20orf173 CHCHD5 KCNQ2 CABS1 PIR AP3M2 SCUBE3 ITPR2 ZNF76 NRG1 C5AR2 UGDH ST18 RBM23 PTPRF HAUS5 HRH4 FBXO7 MACROH2A1 BTRC ARHGEF4 H2AC12 FRMD5 GFRA1 IL22RA2 TRMU COPG2 SLC35A2 MYOZ2 ELAVL4 MESP1 LMOD3 SLC2A3 ACTN2 AP5M1 OR4K1 UBE3D PARG SHISAL2A LIG4 ANKRD10 DOLK PGM5 ATPSCKMT PRPF31 YEATS2 KRIT1 SYT12 CUZD1 HEBP2 RXRA ZMYND12 CASQ1 CHEK1 OTP CELSR3 BTBD8 BEND5 PPIC CDKL2 OR6S1 ITLN1 CLCN5 CDKL5 MFAP3 TMEM121B TMEM150B GREB1L POFUT3 TRPM5 OR5AU1 S1PR4 ULK1 DSCAM LETMD1 TRIOBP STPG4 BDKRB1 SFMBT1 DIPK1B SH2B3 PGF RAB36 GML FNDC8 LRRN2 SLC26A11 PLAA BACH1 HDAC1 RNPC3 ABRA NIT2 TNFRSF1B GGT5 SCMH1 SYNE3 BSDC1 LYAR ANKRD2 OR4D5 GIGYF2 COL21A1 VN1R4 RHBG LRRC15 IQCN USP32 GALT LRPAP1 SLC4A4 RXRG ARL13A HHATL TMC6 LAP3 ZNF471 NRIP2 ACAA1 CAND1 CXCR1 S1PR3 MINDY2 HKDC1 DKK2 BIRC3 DNAI1 ANXA6 DTNB CDC37L1 PPP1R16A UBB ZNF384 WDR54 CATIP ARMH3 HNRNPA1 PRAG1 INO80 MCF2L2 PHTF2 FUBP1 ZFAND1 RICTOR TNFRSF11B PARP3 GATA3 OR8U3 MXRA5 VPS28 SLC22A23 MRPL18 KLHDC9 CENPI NSUN2 ZC2HC1C FOXRED1 SLCO4C1 SERPINB10 SH3BP5L C8orf58 TCAF2 DENND1B CLPTM1L NELFA CTRC PLCD1 NR1I3 CDIP1 INSIG2 SAMM50 HAGHL EPSTI1 FFAR3 HLA-DRB1 NBAS SLC6A5 GPRIN2 CSNK1G1 LARS2 SUSD4 RBMX HTR2B PRKCQ C17orf67 NECTIN1 NOP56 UCP1 DISP1 MCCC1 TAFA3 NAA25 PNMT NFATC2IP EDEM2 POLD1 PTPDC1 C10orf105 MRPS34 STX3 DNMT3L DEF6 PMP2 USF2 OR5L2 LEFTY1 NDUFAF1 PGP LAMC3 NEK3 AGBL3 ANKRD36 PAN3 SCNN1B HMSD MED15 DTX4 GDF3 OR2AT4 CAPRIN1 MAP2K6 P4HTM KISS1R IFI27L2 ATP2A1 ECSIT APLP2 EEF1E1 DENND10 ST6GALNAC5 ICA1 MREG NFIC LMX1A FAM161A UCK2 SPPL2A POC1A PSTK PRR35 DRAP1 RBL2 ITGAD ATL2 UNC93B1 WHAMM TMC7 HMGXB3 OR56B4 ADH7 TSPAN4 PCDHB5 GTF2I DOCK10 PCSK1 CNTNAP2 NLRP10 OR6C65 ZWILCH RRP9 UBE2T CACNG5 HFM1 ZMYM1 TNFRSF13B EML1 HSP90AA1 CRMP1 TSR3 CYFIP2 DRC1 TSLIG3A CLTRN GPN3 MATCAP2 TFPT CSH1 CYP2J2 RASGRP4 GSTZ1 PEG10 EFCAB7 MPHOSPH8 OR10G2 MITD1 LRTOMT ZFP36L2 BMP6 KDM1A CCDC92 KANSL1 IPO4 PPP1R15A COLGALT1 CMKLR2 IFT54 SORD NSDHL CYP2U1 VEGFC IL17A EMG1 SPRYD4 B3GNT2 NAPG EPB41L2 WAS PSMB1 NOS3 PAGR1 TSPO ZNF254 PLPP2 DYRK3 PDZRN4 CLPB CERKL P3H2 OR2T12 TTI2 OSGEPL1 HAUS3 MTHFD2 CASP3 LAPTM5 PRDX3 DDC ZNF251 LIMS1 MRPL22 ANO10 OR2T34 RPUSD4 ZNF343 CARMIL1 RGS9 TCIM MYO10 CASP4 GAL3ST1 PIF1 ARAF ASXL2 CSRP1 VASH1 MANF UROS PADI2 KIF1B ELOA ZSCAN21 AASDHPPT ZNF385C DZIP1L PPOX CES2 CST7 LRRC71 ITGA7 MAML2 PYGO1 RAMP3 TMPRSS2 JMY RIOX2 REC8 DCAF13 ROCK1 EBP BTN3A1 OCLN POLR2C MED24 NECAB3 SLC2A6 OR5H15 OR5K4 CAPN11 TMEM74B GLRX5 TEX36 PACC1 SDCCAG8 GPR32 RBMXL3 RFX5 SAMD9 SARS2 FKBP9 CNTLN NRXN3 NKTR ASTE1 SPICE1 SCNM1 RNF128 PAK5 ARHGAP26 LCOR CSTPP1 ZNF365 RIMS3 SEPHS1 BRMS1L CCDC30 PLAC8L1 NUGGC VWA5B1 DTNA F12 ELAPOR2 MYL5 RNASE6 TRAF5 ZMYND19 MRPL21 ZC3H13 SEMA3F NECAP1 SPNS3 GET4 PDCL2 CFAP57 SPRED2 MICU2 YTHDC2 FAM114A1 POU1F1 MSR1 RAB11FIP5 DHRS13 USP2 CCDC136 MROH9 KLHL13 UCP3 PSMC3IP STKLD1 CEP20 SLC25A35 ILF3 PGM3 C11orf21 SLC27A6 RNF111 OR4S2 VWF EFHC1 SLC38A12 CELF2 CETN2 CD37 BIRC7 EHD4 TNN BRIP1 CASP6 PNPLA5 ZNF112 KCTD16 TECTB TMC4 SYK OLFML1 SLC35G5 SPHKAP ABCB6 MND1 STK32A NUTM1 AQP1 ANKRD27 TOPBP1 DIPK2B COG7 B4GALNT1 TMEM175 SPATS2 MMAB SLC2A11 TMED10 DKKL1 SLC35A3 SLC5A12 TXK NUP107 COL14A1 FOXP3 ZNF415 CBLL2 TBC1D10A PLA2G1B EFCAB13 BTC RENBP PPRC1 ALG14 FOXS1 TMPRSS3 NEIL3 PPP1R36 DEFB129 TEX9 INHA TTLL1 ROGDI VWA3A PPP2R5C MTFR2 ADH6 PLD6 NKAIN4 HHIPL1 TNRC6A CD200R1 NOPCHAP1 PARP2 APEH BEST2 KLHL42 CCR2 HSD3B7 HOXA7 ECSCR POP1 SNX18 PARL BMAL1 SLC35E3 OLA1 ACTN4 PTPRN2 SNX19 TPSAB1 OR1E2 DHRS2 TAF1L DOK5 C1QC RBP5 TNFSF9 CEP95 LRRN4 ADGRB2 KRT82 PDSS2 SLC28A3 SBDS GOLGA6C AMER1 OR10P1 C1QB L1CAM UBE2C EDNRB KCNS3 FAM162B CSPG4 CHI3L2 SOX7 LHB THRSP MRM1 FANCL BUD13 SIRPD DHDH KRTAP3-3 FUT1 RBMS2 ARID5B KRT40 ANKLE1 SCAMP4 TSGA10 SELENOT TUBA3C VPS51 LHX2 BBS10 LILRB2 OPHN1 ACTR3C GRM3 COPA ADGRA2 PPP2R5B VWC2 FGF12 PIMREG IMPDH1 SLC1A4 KCNK16 LCN9 TTC33 ADSS2 FASTKD2 RNLS FEZ2 CLIC5 CALHM1 SMPD4 PTPRN NPEPL1 SLC35E2B TMEM87B MFF FOXI2 MIEF2 CCDC102A KCNAB1 ZNF48 PTPN14 STEAP4 PPFIA4 GHR RNF185 R3HDM2 MEGF6 PRRG3 IGF1R OR2C1 OR2T2 SYNPO2 CAPN14 PFKFB2 HOOK2 ZNF208 KCTD19 SLC9C1 IRF8 SLAIN1 RASA1 SNX24 GTF2A1 FAAH2 DCPH1 GPC3 OR5M8 SSTR3 SH3BP2 ACTR10 IL36R RPH3AL ZFYVE1 MAT1A DSE ZNHIT1 CD1B ACBD4 PRC1 COX10 RERG HSPA8 ADGRG6 LCE5A POM121 XXYLT1 MMP14 ARSI SIGLEC9 GK FBXL6 TESK2 GSAP SLC17A8 HAUS2 ETV1 RAB12 PEX11A CCDC121 B9D2 GPA33 HPR SUOX CNTF FZD1 TMEM59L EHD1 PPP1R10 C14orf93 TUBB6 GATA4 GCSH TFAP2E CCS ECEL1 ASPA RPL3 PROK2 ARFGEF2 ZNF256 BAHD1 JAK2 IQCK TEKTIP1 DLK2 TMEM168 KLHDC2 RNPEPL1 RARB OR13F1 SULT2B1 ADD1 TRAM1 FAM222B PIKFYVE RPE65 LAT MMS19 FAM186A ANGPT1 AMPD1 GTF3C6 SLC35E1 RFX6 CARD10 KRT33A TMEM208 ATP6V0D2 HTR3C TANC2 ELP3 PIK3CD OR2M4 PEX11G RAI1 ASNSD1 AGBL4 UBR7 PCDHGC3 GCDH GSS AK6 EIF2D BEST1 SYS1 COL4A1 SANBR PRG3 SLC35G6 C6orf89 MAMDC2 PUS3 POP5 ZNF782 ADAMTS7 RDX CLEC11A NEIL2 IL26 PLTP CUL5 SPTAN1 TMTC3 AGAP1 DZIP1 SRGAP3 ARPP21 CUL7 ADAM33 PBOV1 C18orf54 GPBAR1 RDH13 ZSCAN5B SWI5 TIA1 ZNF846 TYW3 NCAM1 ATP1B3 ENTPD4 SCEL FBXO41 NOC4L CHD4 HMOX1 NUCKS1 HLX SF3B3 CR1 KLHL31 TRMT11 PIK3CB NBEAL1 TMEM256 INTS11 SIK3 UNC79 NKIRAS2 UTP3 KIF19 YAP1 CAVIN4 HELB MRPL45 KDM3B SLC7A11 SEC14L3 EXOC3L4 RASL12 ARCN1 FIBCD1 REG3G MIGA2 RAF1 LAPTM4B AP4M1 FANCD2OS KIF22 RALGDS CNN3 RPF2 RFC4 TUBAL3 USH1G CHAC2 ABCE1 AKAP10 PKNOX1 FA2H OSGEP ACADL SPAM1 SH3PXD2B MOGAT3 FILIP1L AKNA PALD1 ACTL7B WDFY3 KRT6B KRTAP1-5 SFXN3 SPINT1 DDX60 EML5 ZDHHC2 ITPKB ANAPC2 SOX8 SART1 SUPV3L1 YIF1A ZC3H7A EFNB1 ADK CCNI TNFRSF9 SLC15A1 PSMB2 SPIC PRSS27 ARHGAP10 BAG2 DHRS11 TRIB3 SLC16A14 EPHA8 PTRH1 CATSPERG C5orf22 EML2 ENTPD7 AQP4 TP53TG5 GCA OR10V1 MROH6 MCEMP1 ZNFX1 SH3GL2 ANOS1 TRPC1 TRMO ITGB1 EPS8L2 CRYZ BRAP MED26 RERE LARP7 STT3B HELQ GLT6D1 ERCC6 MED16 FBXO38 TTC4 ARHGEF11 APH1B CDH5 GEMIN2 XYLT1 HAUS8 INSRR SH3RF2 IL1RAPL2 LIPF ZNF280D CNNM3 NR3C2 WBP2NL NNMT ATRX HGS MAST4 SRRM2 UPK2 RAB37 HACD4 ATP1A3 NTRK3 SALL3 KCNH2 NHSL2 GOLM1 NACC1 NPAT LLGL2 TMEM82 CCR5 ABTB2 ANXA4 CLIC6 UBN1 CARMIL2 ANKMY1 MAML1 C8A RC3H1 PLEKHJ1 SYNC VCF2 MYH10 SPATA7 PRICKLE1 B3GAT3 CPNE5 TRARG1 TCEANC2 CAMKK2 EIF2B5 YY1AP1 PRADC1 ANKRD52 ASPHD1 PARP9 NDUFS3 GJD3 OGG1 LRP11 GBF1 PHLDB2 AGTR1 PIK3CG WNT8B TFAP2C PIPOX FAIM2 LOXL2 VCAM1 PPP6R1 HIPK4 NFXL1 TMEM25 EPB41L1 FUT8 CEP126 NOXRED1 CDH6 KLHL1 TRAF7 PTGR1 PTER ACAT1 ELP1 PIK3R3 MIB2 IQCF1 BCL9 SLC5A2 FURIN APLF FOLH1 FCMR EMILIN2 ARIH1 NCF1 CKM ARID3C AKAP13 RSAD1 POFUT2 LGMN DISP3 ERC1 CNST CPT2 THEMIS2 DISP2 CCDC93 POT1 NQO2 CASP5 ACER1 CCDC17 RFESD FXN DUOX1 LYZL4 ZNG1A KLHL20 FZD9 HCN3 ZNF600 CPSF4L PFN4 LTV1 EHHADH ELL PDCD4 PLB1 OSBPL6 DCDC1 KLHL33 GCC1 RAB40C SMTN TEX19 MRI1 TEX15 AIFM2 MLXIP POU2F2 DPYD CSF2RA CDON ORMDL1 EGFR BTN2A2 SLC26A9 ETFB DDX54 CYP4B1 CD207 APBA3 ZNF695 KYAT1 SLC28A1 IGDCC4 SLC46A1 OR1L3 ICAM3 DDX42 NOBOX COASY SRGAP1 SLC60A1 GCNT2 CYBA EFCAB6 SLC24A2 NAPRT CLIP2 STRBP ZNF799 SPNS2 GPX7 DDHD1 PTPN4 ZNF117 GLT8D1 METTL21C GRIN3A DNER GBA1 ZMYM3 RPL22L1 MGAT1 SKA2 MED11 GGCX DCLRE1A LRP8 SORBS2 LMX1B RMP64 MADD MAL FDX1 NUMB WDR91 PTAFR SMARCAD1 CNOT6L SH2D3A RPL10L KIF16B TAT EHD2 TTC22 AOAH ARMC3 MPP1 NID2 TUBGCP4 STAR SCG5 ECD TNFRSF19 NBPF3 PHF10 FANK1 TRIB2 TMEM120A SMARCA4 TMEM237 PTOV1 ZNF618 NUP42 ZNF808 HK2 RELB OPRL1 MFAP3L SLC25A45 MYH7 E2F3 TMPRSS11F ASPN PCTP ZNF28 PLEKHH2 VSTM4 UBQLNL TANC1 NHERF4 MPI CACTIN TBX15 HTR1B SHCBP1 AKIRIN2 PRDM10 CLDN17 MIF VSIG10 PRDX2 CCDC78 OXGR1 KIF13A NEK4 ITIH4 QPCT SPATA17 TBXT PCDHA6 NRG3 GON4L LMBRD2 INSC BTBD7 USP25 SNX1 PYROXD2 SH3GL1 CHIT1 GABRB1 MGA DLG1 SEMA3A WDR19 SPACA3 TMEM214 DRC9 ZDHHC12 MESP2 TAL1 USP34 SOX13 NES ARHGEF28 SS18L1 USP22 TAP1 SFT2D2 KMT5B DESI2 LMTK2 HROB ARID1B GNAT3 SGSM1 DCK COL9A3 TPO CORO6 KRT39 PCDH10 ZNF672 ZBTB11 ODR4 SLC13A4 LURAP1L THOC5 ATP10A GTPBP8 DMRT2 ADCY2 CHN1 USP53 HSPA12A NPR2 GRWD1 CASD1 HSD3B1 NCF2 MFAP1 TRAM2 TBC1D28 OSGIN1 AMPD2 SLC25A27 TFIP11 ACTMAP COX18 PRND TNNT1 KCTD1 TECR AKAP7 SIPA1L1 TRIM51 YJU2B MRPS9 HEPH CYP1A2 SPATA31G1 DPF1 PLIN4 AAMP SMARCAL1 TMLHE EYA1 C5 NEU3 UQCRFS1 DGCR6 ZNF180 CEP63 AUP1 SLITRK6 VGLL4 ADPRHL1 KCNMB3 MBNL1 MTMR9 HSD3B2 CYP2R1 EZH1 PPIL3 ANAPC1 ZBED8L GTPBP10 ATP2C1 PMFBP1 TCN2 WFDC1 MKKS PTPN11 EOLA2 SEPHS2 MUC7 KCNE5 HSP90B1 DNAI3 CD276 ATP4B UNC13A NOTCH4 SLC8B1 PRPF3 CLN5 DPY19L4 IP6K3 CDH19 ARHGEF26 SGCB DHX8 SRI SEPSECS OR13C4 IFFO1 HECTD4 TEKT2 DEFB124 SRRT LAMB2 ZNF786 BARHL2 GOT2 PPP1CA CHRNA7 KRTAP12-4 RPS6KB2 SERPINA3 GSTM4 SPTLC1 TRDN UGT1A3 MGAM RTF2 GTPBP4 TMEM45B RAD51C THRA RBM6 MPP7 MRPL13 ETFA SUZ12 IL1RAP FCGR2B RECQL5 RAB13 GRIFIN QTGAL PHACTR4 COQ8A ORC3 NRIP1 OR52E8 PAXBP1 MCUR1 ATP5MGL BCAN TES ANKRD28 RBM34 SV2B DPYSL4 HOXB3 KLHL28 GRB14 VPS45 STAC MCTP2 URM1 TOR1AIP2 RAB27B LDLRAD2 NUP210L FOSL2 TACO1 FOXA1 LRIG2 ZNF619 NLRP13 KLHL3 COL1A1 CDC5L LMTK3 RECK VPS4A P2RY6 PRDM1 PCDHB8 SIGLEC11 CARMIL3 GPR158 FAM135A LIMK1 SCAND3 G6PD P2RX4 GNAI1 ZZZ3 USP38 MTX2 MINK1 EFEMP1 GLS2 NOP58 SMC2 MYL4 ABCB1 TLE4 RCAN3 TBC1D10C KRTAP3-2 CERK GLIPR2 SIGLEC1 OR52L1 GNAO1 HAL HINT2 OR5K1 OR2W3 ODF1 RUNX1 ANXA3 ZNF407 EMC8 ZNF281 MAP3K9 GAL3ST4 F13B STAG2 USP19 FLAD1 DMRT3 ATOSB CES3 PROK1 MBNL2 ATXN7 ITGB6 HTR3D CYP51A1 KLC2 ELF2 MEA1 ZNF14 HOXA3 UHRF2 MUC6 TACSTD2 NR6A1 IDH1 CNNM2 DUXA GALNT6 TRIR C7orf57 DUSP29 SNX7 SLC20A2 SNW1 REEP4 ANO6 GAMT PPARA CTNNAL1 CDC14A ACADS ACTR8 TEX13B MAGI3 RRAS MLF1 STK40 UNC45A NELL1 FAM120A UCHL1 CYBRD1 MACF1 SLC7A5 FHIP2A FBXW10 CMAS DHRS4 CLCA2 NDNF ZNF283 HBE1 PGA5 ZACN RABL2A CHST6 PNPT1 CIBAR1 CMTR2 EEF1D TTLL4 KRT38 KCND3 MAP7 IAH1 INTS5 CRABP2 BRD8 CDC50A ILK LGALS9 CLEC3B TINAGL1 ACP7 CRLF1 NAT2 DEFA6 OR4E2 ENTPD2 ADAMTS5 P4HA2 USP42 CDK5RAP3 DNAAF11 GHDC AFG3L2 NAXD SETDB2 NSL1 PDZD8 PDHA2 DAAM2 CFI ARMH4 CIMAP1A MAP10 TATDN1 PEAR1 NTRK1 TTR IFI44 CADPS F5 CAPN3 MRPL44 RPS20 ENDOG TTC7A DGAT2L6 MTSS1 PRR23C ST6GALNAC6 KIAA0753 CHRNA10 MOGS NUP160 DNASE1L3 TBC1D31 PSMG1 CLSTN3 TOR1AIP1 TTLL10 KSR2 GPRC5B IL17RB FGGY PLK1 DRD4 GALK1 MYL11 KRT222 KPNA3 HIVEP2 E2F8 SLC39A5 CCNO RNF121 PALS1 MYO18A SLFN11 HECW1 CFHR3 CCDC68 PSMD2 HYKK DND1 ITFG1 PUS10 BMPER DVL3 DBR1 C1S LRSAM1 EPB41L4B RGL1 ZBTB39 DGKZ IPO7 PCDHGA2 RSL1D1 KIFC3 ARAP3 ZNF317 TMEM54 OR1B1 KCNC2 POU4F3 ZNF528 RFT1 PDLIM2 VPS18 ADAP2 GUCD1 GNS L3MBTL3 BSND ZNF408 BBS2 MAP3K1 ORC2 OR2G6 VTA1 WWC3 CYBB TTC16 ZNF706 GRAMD4 PLOD2 HERC6 MAST1 CTSZ SARAF DLGAP1 TET2 ZNF594 ADA2 TARS3 STX17 ANKRD55 BTN3A3 CHD9 ENTPD8 ACSM1 SLC25A40 KRTAP9-8 TMEM50B MAP2K2 SLC22A11 PAPSS2 TK2 CLEC4M KLK1 TFAP2B CCR4 NAPA PDLIM5 ADAMTS9 PI3 HAAO ALG5 TEX261 C5AR1 ADAMTS17 DORIP1 CPAP NOAZFP USP36 ASPH HPSE TRAF3IP2 OR10R2 EPHA2 KIT TRMT1 CSHL1 DOK2 ZSCAN1 ZNF329 KIAA0930 DKK4 POGK TXLNG FCER1A DCHS1 RNF149 RGS2 TAF4B C11orf65 FAM234A ABCB4 SOX2 TAL2 GAS2L2 MAN2A2 ZNF385D SPHK2 NUDT22 EFS TESPA1 OPA1 KLHL17 RAD51AP1 ADRA2B TUB DAG1 SLFN14 ELAC1 SLC25A24 SYF2 DNAJC17 TAGLN KALRN RNF17 RAD21L1 BYSL TP73 ARID4A HEBP1 CUL4B FAM114A2 CDH8 LRRC8D OR52B6 PTPN12 ZNF648 TRIM56 SLC22A5 GJC3 CYP24A1 SIKE1 STAT5A PPBP OIT3 DACH2 ARRB1 WDR17 LDHA ZC3H11A RMC1 AIRE ABCC9 CELA3B RCC2 CRISP1 ADH1C FYB1 DHTKD1 POLR3A CHD1 THADA AGAP5 LRRC4B ENOSF1 COLQ PRSS35 GLDN TBC1D13 CDK5RAP2 CFAP161 CACNB1 PRPF6 EPS15L1 MCM6 SORT1 SLIT1 ZNF714 GDPD5 PTPN22 ACOT9 PLEKHG1 ENAM MAPKAP1 FRMD6 NUDT19 ADGRG4 C1QTNF1 KCNA7 BCL9L LYVE1 MAP1B SLC35F6 ATXN1 B3GNT4 EPAS1 SLC14A2 TMEM38B SOD2 SCUBE2 SPATA3 SLC25A43 TPH1 NBEA PHGDH MID1 C1orf116 FOXN2 RALY TAF3 DEPP1 THAP5 ZNF609 TEX10 SETBP1 TRAPPC6B SPINT3 MCPH1 USP31 UNC119 CREB3L1 KIF6 SAMHD1 DLL3 PDCD6IP AMER2 SLC35F4 IL2RG AURKC ANTKMT TRIM66 OSBPL5 ZSCAN10 TBX2 OR10G7 CDX2 OR56A5 HSPA1L FGD3 ALKBH2 NUDCD3 MOB3A RFX4 CDKN2B SERPINA5 AGT SMTNL1 UBQLN3 GRIK5 PLXDC1 RNF175 NCBP3 ITIH2 MTFR1 SIRT7 PNKP TSPOAP1 OR4C11 AMN FAM20A TJP1 ANGPTL3 SOAT1 LCAT TALDO1 KMT2B NCKAP1L VTCN1 FHOD3 OR5AN1 KLHL29 PIK3AP1 CYB5R1 LRGUK TRIM50 PVALB AMOTL2 ZNF574 VANGL1 RINT1 OR9I1 EGFLAM ZKSCAN7 PRKAG3 SDS GPX2 DHX35 ARHGAP25 CREBBP FBN1 RNGTT MRPL9 SLC33A2 NDUFS1 NPY5R CCT4 SPSB4 PACSIN1 MAB21L3 NSUN7 FDFT1 HSBP1L1 OSBPL10 TSSK4 BMX KRT4 NUAK1 CIAO1 NLRP1 NUP88 TM2D2 SPEM2 DOP1A SYCN RSAD2 CHST3 DPP3 RNF19A MARCO GAL3ST3 EDN3 PLK2 ZNF598 PRKAA2 ENPP5 EPHB2 RAB11FIP1 OR3A1 MMGT1 PTGR2 PGAM1 CPNE2 UGT1A8 EXT1 MORN1 DUSP22 MTO1 FMO2 FHIP1B B4GALT7 ATP5F1A PPIL4 BCO1 B9D1 ZFP28 GMPR2 DHX33 NLE1 C18orf21 ANXA11 WFDC2 CDRT15 RXFP2 ZBTB8B GPC2 TYRO3 FBXO30 SNX16 CALD1 IRF7 USP20 ITGBL1 MSX2 SLC8A1 MTTP REPS2 CD300C COX15 GRIN2B OLFM1 DHCR24 C15orf61 SMOC2 GIT2 HEPACAM2 CCL14 UQCRC1 RCOR1 CPB1 OR2J2 DIABLO RABL6 TRANK1
